Source: Rummagene, which extracts columns of genes from supplementary tables. Genes are given as human symbols even where the study used another organism, and not in the table's order.

Genes (16): GAPDH IL10 IL1B IL2 IL4 IL6 TLR1 TLR10 TLR2 TLR3 TLR4 TLR5 TLR6 TLR7 TLR8 TLR9
Column: pntd.0011858.s003.docx-0-Target_Gene
Caption: QPCR of cytokines, TLRs and β-actin gene and annealing details used are given in **S1 Table**  List of primers used in the study.(DOCX)  Click here for additional data file

Paper: PMC10783723
